Gene lists read by software from the paper's tables and supplementary files (Rummagene). Names were converted to human gene symbols, whatever the organism studied; row order is not kept.

Genes (50): ARSA, ATG12, ATG16L1, ATG4C, ATG4D, ATG5, ATG7, ATG9A, BAX, BCL2L1, BECN1, BIRC5, BNIP3, CAPN10, CDKN1A, CTSB, CTSF, CTSL, DAPK2, EDEM1, EGFR, ERN1, FAS, FOXO3, GAPDH, HSP90AB1, MAP1LC3A, MAP1LC3B, NBR1, NFE2L2, NPC1, OPTN, P4HB, PEX14, PINK1, PTEN, RACK1, RAF1, SAR1A, SESN2, SLC36A1, SQSTM1, STBD1, STK11, TSC1, ULK1, VAMP3, VEGFA, VMP1, ZFYVE1
Column: NIHMS635304-supplement-1.xlsx-Sheet1-Unnamed_5

Genes (39): ARSA, ATG12, ATG4D, ATG7, ATG9A, BAX, BCL2L1, BIRC5, BNIP3, CAPN10, CDKN1A, CTSB, CTSF, CTSL, DAPK2, EDEM1, EGFR, FAS, FOXO3, GAPDH, HSP90AB1, MAP1LC3A, MAP1LC3B, NFE2L2, NPC1, OPTN, P4HB, PINK1, RACK1, SAR1A, SESN2, SLC36A1, SQSTM1, STBD1, STK11, TSC1, VEGFA, VMP1, ZFYVE1
Column: NIHMS635304-supplement-1.xlsx-Sheet1-Unnamed_6

Paper: PMC4267857
